Paper: PMC9915673 (part 3 of 3)
Gene lists read by software from the paper's tables and supplementary files (Rummagene). Names were converted to human gene symbols, whatever the organism studied; row order is not kept.

Column: media-3.csv--ribo_only
Caption: the combination (1444 genes) were differentially expressed in the individual treatments (Fig 6A and **Table S3**)
Genes (198): RGS11, PTGER1, NFYB, GRINA, DOCK6, FTCD, MEF2D, ZNF430, CDK15, FZD5, SLC17A7, HAGHL, AHNAK2, EHD3, FSBP, TMEFF1, CPLANE2, ZNF101, KSR2, GKAP1, AARD, IGFBP4, FGF14, ARHGAP11A-SCG5, SORCS2, ZACN, GOLGA6L4, FLT3LG, ZNF829, EPHB1, TXNDC16, THSD4, SLC35C1, NACAD, NFATC2, KLHL35, CNTLN, PRAG1, BPI, DEPDC4, GABRB1, AKAP5, TRIM46, ACBD7, HHIPL1, PLSCR3, LRRC75A, ID4, SHANK2, LOC122455342, PTGES3L, PCDHAC1, ENPP1, TRPC3, NPIPB4, SCO2, KCNJ6, LIMS2, HSD3B7, PTRH1, ATN1, TSPAN18, RADX, HMGN2, LMNTD2, MGAT4A, SOX2, CDKN1B, PDLIM4, KRT19, RILP, XKR4, ASIC2, BCL2L2-PABPN1, MMP9, DENND6B, BCORL1, FNDC1, CEP70, PNN, THBS2, PRR7, SRSF1, CDRT4, ZNF300, CENPC, PTPRB, LZTS3, MAL2, CLVS1, NCOR2, LSM6, MTSS1, NXPH2, ABLIM3, TSPAN10, SLCO2A1, ADGRG1, ZFHX2, NFASC, PTPN23, LNP1, ARL4A, PAPPA, ZNF230, BBLN, SLC47A1, LOC102723996, MBD6, TNFAIP3, TLCD4, MYADM, PORCN, CEP43, GPR68, CA3, CELF6, RHBDF1, FAM76B, LPAR4, LOC389831, SLC67A1, BCL9L, NICOL1, FAM184A, INSYN1, SAXO6, AS3MT, FAM43B, NTRK1, PACS1, TCIRG1, NUP35, RHCG, ST6GALNAC4, STX1B, TPRKB, USP2, EXPH5, APC2, SLC13A3, SP4, KRT3, THBD, MEOX2, PLXNB3, TSPO, TRPM4, TCEAL2, RIPOR1, ADGRV1, ARHGEF26, ICOSLG, KNDC1, GPR87, CALML4, HAS2, EID3, GPR85, GPR153, STRBP, ZNF680, CHEK2, TMEFF2, PCDHGA8, FREM2, ZNF620, TEK, PTMA, MPHOSPH9, ADAP1, IDS, IMPA2, NOS3, PLBD2, SOX21, TACR1, NUCKS1, LENG9, S100A3, ARHGAP36, SLC18A3, CRIP2, RTKN2, HERC5, BMP6, CLDN10, ARHGAP27, EEF1AKMT2, SLC27A1, HNRNPA2B1, UPF3B, NOVA2, ATOSB, EGR1, ACHE, C8orf88, SNX22

Column: media-3.csv--tno_only
Caption: the combination (1444 genes) were differentially expressed in the individual treatments (Fig 6A and **Table S3**)
Genes (92): ITPRIP, ZFPM2, DGKB, DRP2, CORO2B, COL2A1, SLC22A23, SCUBE3, RSPH10B, SERPINE1, PHLDA2, AKAP12, SHC4, MYO10, PDCD1LG2, IRX1, VWCE, EGLN3, NPAS2, CXXC4, ANK1, SDCCAG8, EGFR, MLXIPL, LRIG3, SEMA3A, MEIS2, NANOS1, BMPER, BORCS8-MEF2B, NPAS3, TGFBR2, RIMS4, MOXD1, PCSK9, TM4SF19, CCN1, MASP1, SEMA6C, ANOS1, KRT79, PLGLB1, LCTL, HTR1F, BMP2, XDH, DRC2, PCDH9, KCNJ2, PCDH18, DUSP4, HHIPL2, CXCL6, CRISPLD2, TLE4, PTPN22, XKRX, PCDHGC5, KRT15, ETV1, IL1A, CNIH3, EYA1, DUSP6, KRTAP2-3, PLXNA2, TMEM35A, HBEGF, RP1, SEMA6B, ARPP21, PHLDA1, RASL11A, BMP4, PLCB1, SLC28A3, GABRB2, KCNE5, PTX3, MEGF10, BAALC, CHN2, TRPV2, ATOH8, PLXNA4, ADGRB1, GPM6A, RXFP3, ZNF177, PTPRZ1, WNK4, DRD2

Column: media-3.csv--combo_ribo
Caption: the combination (1444 genes) were differentially expressed in the individual treatments (Fig 6A and **Table S3**)
Genes (757): H3C10, KIF23, ZNF595, PTTG1, FSTL3, DBF4, COL1A1, C1QTNF2, GMNN, IL17RB, PSRC1, AGRN, MCM2, CCDC138, H2BC9, CENPN, H2BC14, MEIOB, HMGB1, PNRC1, COL5A1, NSD2, ABCA10, FAM81A, H2BC11, CIT, AADAC, ASIC1, TNXB, CCDC18, MCM8, H3C1, CENPW, ZIK1, KIF24, H4C9, CENPU, FAM110A, KCNG3, MZT1, HUNK, MMP15, LCT, ZNF724, CEP55, WDR62, KNTC1, PLK1, DONSON, MXD4, CNKSR2, MCUB, H2AC17, LOC122539214, SYPL2, DSCC1, CPAP, ARHGAP19, LHX2, FKBP5, CDC25C, NUP62CL, ABCA9, HMGB2, RMI2, H2BC15, C5, PRTFDC1, BTN1A1, ERCC6L, ICA1, USP37, TOP2A, CENPL, H3C2, SUZ12, BRCA1, WARS1, NOS2, GAS2L3, AGBL3, RFC4, ZWINT, SLC2A10, GGH, RUMY2, NMU, TK1, CCDC150, HSF4, H3C12, SELENOM, ORC6, HR, BRIP1, MYL9, SLF1, ZIC5, H2BC17, ATP6V1C2, SACK1D, CLGN, CLSPN, SGO2, GIPR, RNF207, ASPM, SASS6, PCLAF, BEST1, DEPDC1B, FIGNL1, MRE11, FANCD2, TTF2, CD83, UBE2S, RAB39A, GPR173, CENPI, FANCM, PBK, RAD51, PCNA, CKAP5, SPSB4, MTFR2, MMS22L, CDC7, OIP5, KNL1, HAUS8, SCML1, DHFR, SLC22A3, CDC42EP5, MAD2L1, CD200, MSH6, PRR11, KIF20A, H4C8, NCAPD3, DSN1, UBXN10, MYBL1, NRGN, E2F2, CASP8AP2, KLF4, TCF19, MIS18A, PSD, TYMP, H4C2, SPDL1, WEE1, OPRL1, WIPI1, E2F1, FRAS1, H2AC6, HAUS3, KIF11, VIPR1, INCENP, H3C7, CDCA3, NUP107, SHCBP1, KIFC1, H4C3, HELLS, NUP155, PRAC2, SEMA4D, LAMB2, CSE1L, MCM3, C21orf58, H2AC25, ADCY4, MAPRE3, ANGPTL4, APOBEC3F, MND1, ORAI3, ATAD2, DNAJC9, KLHL23, CENPE, EXO5, KCND1, CDCA7, ZNF90, PLEKHG1, CHEK1, ANLN, CNTRL, H3C8, UHRF1, MNS1, SLC7A8, CKAP2, TYMS, TCF15, BCL2, AUNIP, ZNF551, DRGX, RIBC2, MEGF8, RRM2, ARHGEF39, NUSAP1, ZNF114, FIRRM, LRRC45, THBS3, H1-5, SDSL, ZNF714, LPL, TDO2, EBI3, CDCA2, DNA2, ELOVL2, FEN1, ZNF469, FANCA, SAP30, TMSB15A, MEIS3, CDT1, TUBA1B, SAPCD2, CEP295, ZGRF1, H4C1, MIS18BP1, FBXO5, TMEM150A, COL1A2, CHAF1B, FOSB, SDK2, UBALD2, PIMREG, HMX2, ALG10, CEP135, MSH5, SCLT1, NUP210, C9orf40, H4C5, UBR7, HYLS1, FLT3, MCM5, PRIM2, LIG1, PARPBP, SPAG5, CENPK, MEIOC, HROB, TBC1D31, ASTN1, STIL, EEIG2, H2AC20, DUT, MAPT, NDE1, TRIP13, MBOAT1, XRCC3, BET1L, H1-2, SLC16A4, POLA1, GINS3, ECT2, KCNC3, ZNF530, ARHGAP11A, H3C15, KSR1, GPRC5A, C2CD4A, MAGED1, CENPF, CCDC77, LBR, RUMY1, CFAP263, RFC5, RNF157, ELFN1, HAUS6, BARD1, NCAPH, SMC4, ZNF85, TMEM97, CACNA1C, KIF18A, NEURL1B, PTGES, NASP, RTTN, CGAS, SPIN4, IQCN, PLTP, H1-4, H1-3, H2BC12, RAD18, IDUA, MXD3, KIF18B, IQGAP3, LRRC17, MYB, ICAM1, HMGB3, TRPA1, H2AC4, ZNF704, FANK1, POLQ, ZNF367, MYO15B, DYSF, COL5A3, CDK5RAP2, DTL, HEG1, UNC13A, SKP2, NLGN1, CHCHD10, DEPDC1, CACNA1B, CHST1, MCM6, CHRNB2, NUDT15, CNNM2, SYNJ2BP-COX16, NOTCH3, MMP25, RPA3, POLA2, LANCL3, CREB3L1, RTL3, CEP85, GEN1, RBL1, KIF14, MCM4, ADGRE2, H2AZ1, QPRT, MGME1, PLXNA3, CDCA4, MYBL2, H2BC13, GMIP, HAT1, RUMY3, UNC5C, UBE2C, STRA6, BUB1B, CDC20, ITPRIPL1, CBR3, EMC9, PNPLA3, ALS2CL, KIF22, TMEM106C, DDIAS, NID2, SUN2, PBX3, SLC43A3, CENPQ, BORA, CENPS-CORT, BRCA2, MAGED4B, DCLRE1A, POC1A, CIP2A, FAM222A, SLC12A5, OLFM2, GPR19, NKD2, USP1, H4C12, CDKN3, NEMP1, ADAMTS14, AURKB, RECQL4, PTGS2, CDCA5, PTN, SERPINB5, SFMBT1, KDM6B, CEMIP, SLBP, RBBP8, WDR76, EZH2, OTULINL, KIF15, L1CAM, PGPEP1, HAND2, MCM7, CLIP3, EMILIN3, CCNF, BUB3, GPR35, IGDCC4, JUP, GALNT9, DPYSL5, ARC, H3C13, DLGAP5, QRFPR, LRP1, H2AC15, H2AZ2, KIF4A, BLM, PRRG4, NCAPG, FBXO43, PLPPR2, FANCB, ASF1B, PRKAR1B, PCDHA10, SKA2, ESCO2, TEX30, IGFLR1, SYTL4, DBF4B, XK, SULF1, H4C11, SMC3, CDCA8, EMP2, CD248, MASTL, GRIN3B, ANKLE1, RFC3, ARHGAP11B, MXRA5, FANCG, H2BC26, TMEM74, HMMR, HASPIN, CDC45, H2BC5, MTBP, OSCAR, RRM1, H2BC7, CENPM, H2AC7, UNG, TTK, CA8, SLFN5, NUF2, ZNF519, PCSK1N, VRK1, PIF1, CENPP, SHC2, EXO1, FOXM1, STMN1, FANCL, IQCC, CCNE2, HSPG2, TRPC6, CRYZL2P-SEC16B, APOBEC3B, BUB1, PYCR1, CCNB1, WDHD1, HIRIP3, LRR1, H2BC8, RHNO1, H3C4, DEK, CKS2, FBLL1, ZNF726, ZNF837, SLC25A40, TMOD1, GINS2, ANP32E, CBLN3, ETS2, SLCO4A1, ABCD1, LRRC24, NEIL3, H2BC21, RNASEH2A, PPARA, SHFL, TACC3, CTSV, PKMYT1, RFC2, H2AX, RAD51AP1, ISLR2, RNF138, CKS1B, TMEM102, ZNF730, SUV39H2, ADAMTS10, NCAPG2, GCGR, AHDC1, MAGEL2, H2AC21, CCNB2, CDC42EP2, CDK1, ZNF273, PASK, ZNF100, TMEM107, ARL6IP1, H2BC18, TPP1, HSPB8, SPC25, CES4A, H2AC11, ZNF878, TPX2, DHRS12, COCH, CEP128, UBE2T, H4C15, TIMELESS, NDC1, BRI3BP, LIN9, H2AC13, PSMC3IP, IGFBP5, HJURP, CCHCR1, H2AC18, RAD54B, CHDH, NRM, MELK, GINS4, CACYBP, XRCC2, RUMY4, SPC24, FAM111B, PRC1, STARD8, MYEF2, LMNB1, REXO5, MAP6, RAD54L, NEK2, TOPBP1, E2F8, NCAPD2, ZNF93, CENPO, DIAPH3, ABAT, RCC1, EHD2, ITGB4, GPRC5C, ARHGAP33, ABCA1, TPPP, SYNE2, RACGAP1, C4orf46, TICRR, ISLR, CDC25A, LCORL, ASRGL1, WIF1, ORC1, KNSTRN, PAQR4, TEDC1, SYK, ZIC2, CDCA7L, C5orf34, H2BC4, SGO1, PCDH1, H2AC14, GINS1, POLE2, ZNF681, HMX3, SKA1, HCN2, ALDH1L2, RMI1, FAM20A, CCNA2, GPSM2, IRF8, CDKN2C, EXOSC9, ESPL1, OBI1, ITGB3BP, MKI67, NR2C2AP, RELL1, STOX1, MAP1A, TRAIP, ZNF695, SMC2, NDC80, H2BC10, SEZ6L2, TROAP, CCND2, POLE, MSH2, KPNA2, EME1, FPR3, SMS, FN1, DUOX2, LRRCC1, H2AC16, C3orf80, ATAD5, CMKLR1, STRIP2, CCDC15, WFDC1, EPAS1, POLD3, SUV39H1, AURKA, ZWILCH, GDPD5, PRIM1, FAM111A, MCM10, CDK2, TEDC2, C2orf69, TMEM140, PLK4, RASEF, TMPO, CHTF18, RANBP1, IGFBPL1, GPR132, MYO3A, PSIP1, SHMT1, IL4I1, C18orf54, REEP6, CHAF1A, TIPIN, SCML2, H3C14, PTP4A3, VSTM2L, RFWD3, RPS6KA5, G2E3, CEP78, PHF19, BIRC5, IL32, TRIM59, SLC4A8, FANCI, DCLRE1B, GPR137C, DNMT3B, CENPA, CTNNAL1, ADAMTSL5, H4C4, CEP152, ATP2A3, TEX15, GTSE1, CHPF, KDELR3, CENPH, TMEM59L, CDC6, TONSL, TP73, RAD21, H2AC12, H2AC8, DCK, KCNK5, YBX2, CCP110, CCDC34, KIF2C, H2AC19, MTCP1, KIF20B

Column: media-3.csv--combo_tno
Caption: the combination (1444 genes) were differentially expressed in the individual treatments (Fig 6A and **Table S3**)
Genes (417): GAS1, C4B, PRUNE2, EPPK1, IGFBP1, NDP, TLR3, SFRP4, ECSCR, PRICKLE1, HOXB8, KCNQ5, CA11, ARHGEF28, PRSS35, CH25H, PLCH2, CCDC110, CDCP1, S1PR1, CPZ, SLC20A1, MSC, FZD8, DMGDH, FABP4, GBP1, NUAK1, RNF182, ALPG, PCYT1B, ITGA10, CYP26B1, RGCC, GRB14, CSTA, ARHGAP22, PLAU, ADCYAP1, GEM, GPRIN2, LUM, RIPOR2, PROC, TCIM, LGR4, GAS7, BEGAIN, ELSPBP1, WDR86, SLAMF7, COL8A2, NABP1, NR3C2, KCNQ3, VAT1L, FMN2, SMIM32, EMP1, SMAGP, STARD5, FLRT3, LRRC7, MLANA, LPAR2, MAF, MARCHF4, FAM167A, TPD52L1, MMP24, RDH10, RNF152, RASGRF2, DMRTA1, SCG5, PDE1C, ZNF423, RIPK2, GLI1, FCRLB, PLAUR, GK, MMP13, VEPH1, TMEM184A, ZMAT4, GPR3, FIBIN, SESN3, TMEM47, SEMA3E, GFRA1, CRABP2, E2F7, WDFY2, PKIB, RGMB, MOSMO, PLAAT4, HS3ST5, PLXDC2, SMIM10L2A, LDLRAD4, NECTIN3, TMEM158, MAFF, ITGA2, PPM1H, PCK2, SLC15A3, CYB5R2, GRPR, SH2D1B, GSAP, CNTF, ADAM12, CACNB2, WNT2B, TRHDE, PDE1A, GPAT3, FILIP1L, CHRNA6, EDN1, SAMD3, ACKR3, FADS2, SEMA3B, NCEH1, MMP1, MMP10, ACOX2, FST, ANGPT2, ALDH1A1, BDKRB1, TGFB2, ELF3, FAM13C, MN1, VSTM1, AOAH, CDH7, LPXN, CPED1, VCAM1, ALOX5AP, HHIP, NNMT, COL17A1, NPPB, TM4SF1, FAM117A, UGT1A9, SULT1B1, HMGA2, LRATD1, RARRES1, MMP16, GRIA1, SEMA7A, ABCC9, LGR5, ADRA1B, MGLL, CLDN4, FAM180A, NEXN, IFITM1, ANO1, CAMK2N1, SOWAHD, CPEB2, DSCAM, SPRY2, SAMD11, GPR143, GDF5, SLC5A3, NPBWR1, TLL1, UGT1A1, SECTM1, PDGFRB, SIGLEC15, STEAP1, DOCK4, TMEM156, COL13A1, DPF3, FOXP2, LRRC8C, CNR1, MYOCD, STEAP1B, ABI3, RERG, SPRED3, CD38, TM7SF2, STC1, HPGD, CXCL8, SULF2, TAFA2, ALPP, BCAR3, CD274, FOXG1, EPHA4, ESRP1, C1S, POU2F2, SLC27A2, LRRC2, TMEM37, KCNK10, LOC107983987, HAS3, CXXC5, IQCJ, PLEKHA6, ITGA6, LPAR5, CDH4, GREM1, ADRA2A, SBSPON, CXCL1, PARP9, CD44, BTN3A3, KLF6, PPARG, VIP, SPRY4, SELENOP, CCDC9B, ABLIM1, CEP170, PAPLN, ZNF608, SERPINB7, NLRP3, ARHGEF5, PKDCC, AOX1, HIVEP3, FGF1, COL3A1, DUSP5, SULT1C2, VGLL3, CRHBP, RAB3B, NPNT, PRDM8, LPAR1, PLPPR3, HLA-DMB, STAT4, SH3TC2, HOXB2, IFIT2, CALCA, HDAC9, OLIG3, CSDC2, ARHGAP28, FUT8, ADRB2, UGT1A8, MROH2A, CITED4, FNDC5, MYO7B, LOXL3, HHEX, FER1L6, ISM1, TAGAP, NTSR1, DNAJC15, XAF1, FLG, INHBE, FRMD3, SEMA3C, LBH, ITIH5, GALNT15, MATN2, DACT1, DHRS3, AGTR1, KCNK2, ODAD2, BST2, SH2B3, ACTR3C, IL11, ESM1, CCN5, GASK1B, BAMBI, DNMBP, CLUL1, MGARP, SIPA1L2, NLRP10, SOX9, ANGPTL1, SRGAP1, HSP90AA1, FBXW10B, HOXD3, MAP3K5, PRRX1, ADRA1D, SYBU, SLC12A8, LUZP2, DEPP1, GUCY1A1, CFI, SIDT1, SLC2A12, TRIL, PKNOX2, CBLN2, CYP2S1, TRPM8, SFRP5, APOL6, RAB11FIP4, KIAA1549L, BMAL2, CCND1, MOK, CDK17, TMEM119, ABTB3, CDH12, LOXL4, CFAP54, NEFM, WWTR1, SYT12, ASDURF, FOSL1, SPP1, SSBP2, FRY, TFPI2, FBXO32, HMGA1, MYEOV, TMEM215, NETO1, IL21R, VASH2, PDE5A, KLHL24, NPTX1, FOXD1, SEMA6D, IL1B, APCDD1, COL14A1, TFAP2C, SOX17, AK5, ANXA8L1, BMF, APOL1, RBM24, MTUS1, SLC14A1, SMURF2, PLXNC1, ADRB1, ETV4, TMEM200A, ABHD8, SPHK1, CALB1, UBASH3B, PCK1, NXN, RASSF9, NT5E, STX1A, FOXS1, FGF5, HOPX, DIO2, ZNF503, PSMB9, MYCT1, CHRM2, DCN, NCOR2, INSYN2B, METTL24, MGP, ADAMTS16, DCLK2, RGS4, SALL4, TGFB3, SMCO3, ACTBL2, PPP2R2B, PBX1, B3GALT5, ANTXR2, FOXA2

Column: media-3.csv--tno_ribo
Caption: the combination (1444 genes) were differentially expressed in the individual treatments (Fig 6A and **Table S3**)
Genes (14): SERPINB2, CADPS, PLAT, CHURC1-FNTB, TMEM132B, IL33, TMT1A, KRTAP1-5, LMO2, GABRA4, PCDH17, EVI2A, CXCL12, KRT34

Column: media-3.csv--all_3y
Caption: the combination (1444 genes) were differentially expressed in the individual treatments (Fig 6A and **Table S3**)
Genes (91): RAB39B, SYNPO, COL15A1, RFX8, PTGIS, MPP4, TMEM63C, UNC5B, ASPHD1, MMP11, GLDC, WNT6, PIK3IP1, CREG2, INHBB, WNT11, UGT1A10, ADAMTS18, CYP1B1, PITPNM3, EPHA5, TSHZ2, ALDH3B1, C1orf21, MISP, CKAP2L, SLC6A9, STK32A, MCF2L, ADM2, TCP11L2, LURAP1L, ADAMTS13, LRRC32, KANK4, LY6K, JUNB, RSPO3, KCNF1, LRTM3, TMEM71, CHAC1, ZNF467, ABCA7, LAMA5, CUZD1, DDIT4L, TUBA8, IGFBP3, ASS1, UGT1A6, TM4SF18, SHISA3, MOV10L1, MYH15, LONRF2, SOX3, NUPR1, CCDC33, NKAIN4, ITGA11, PADI2, POU4F2, RAB37, UGT1A7, RFTN2, ROR1, KIF26B, SSC4D, IL34, VASN, SRPK3, CILP2, APLN, BCL3, DDIT4, EGR2, C1RL, ECM2, UBA7, CCKAR, TMEM198, CEBPD, PLCL2, LLGL2, LGALS9, FPR1, TGM2, KLHDC7B, SKA3, SUCNR1
